Paper: PMC13682367 (part 2 of 2)
Gene lists read by software from the paper's tables and supplementary files (Rummagene). Names were converted to human gene symbols, whatever the organism studied; row order is not kept.

Column: mmc3.xlsx-CUT_Tag_CpG_HealthyBcells-ENSEMBL
Genes (299): ABTB2 ACO2 ADA ADAM12 ADAM8 ADAR ADORA2A ADRA2C AGPAT3 AHNAK AK3 AKT2 ALDH16A1 ANG ANK3 ANKDD1A ANKRD33B ANP32A ANXA6 AP2A1 ARHGAP24 ARHGAP25 ARRDC2 BACH1 BACH2 BASP1 BATF BCL11A BCL2 BCL2A1 BCL2L1 BIRC3 BLK BMF BMP2K BPTF BTBD19 CBFA2T3 CBLC CBX3 CCDC28B CCL22 CCL3 CCR7 CD40LG CD80 CD83 CDC123 CDYL2 CFLAR CHCHD6 CHMP4B CIC CIPC CLEC16A CLEC17A CLIC4 CMTM7 CNOT1 COL9A3 COQ8B CREM CSF2 CWH43 CX3CL1 CXCR4 CXCR5 CYB5R3 CYBC1 CYTH1 DCAF8 DCC DDX6 DEFB115 DENND4A DNAJB1 DNAJB12 DNAJC5B DOCK10 DTNB DUS2 DUSP2 DUSP22 DUX4 EBI3 ECE1 EGLN2 EHD1 ELF4 ELL ELOA EMB ENPP5 EPHA4 FAM227A FAM81A FASLG FCHO1 FCRL1 FCRL3 FCRL4 FEZ1 FGD2 FLVCR2 FMNL1 FOXO3 FOXP1 FRG2B FYTTD1 GALNT2 GALNT6 GPI GPR132 GRHPR GSTA4 GTPBP1 HBP1 HCK HIVEP2 HIVEP3 HMBOX1 HNF1B HSPA1B IER5 IFNGR2 IL17REL IL27 IL2RA IL4R IL7 INPP5D IRF5 ITGAE JADE2 KAT6B KCNH8 KCP KDM2B KLF10 LCP1 LENG9 LGALS3 LOC102723475 LPCAT1 LPP LRRC27 LRRC32 LTBP4 LYN MACF1 MAML2 MAP3K1 MAPK1 MATK MDFIC MESP2 MIA MOB3A MRPS18A MRTFA MS4A1 MS4A7 MSH6 MSL3 MTM1 MTMR3 MUC3A MUC6 NCF2 NCK2 NCOA3 NDE1 NEK6 NEK8 NFAT5 NFKB2 NIBAN3 NKIRAS1 NSMCE1 OSBPL8 PAPOLG PARP15 PBX1 PDE10A PDHX PEX26 PIGV PIK3C2B PIKFYVE PIM1 PIP5K1B PKDCC PLAC8 PLCG2 PLEK PLEKHG1 POLD4 POU2F2 PPP1R9B PPP4R4 PRG2 PRKCH PROS1 PSD3 PTGIR PTGIS PTMA QTMAN RAB21 RAB29 RAB30 RAB5B RAB8A RAC2 RAD51B RAPGEF1 RASGEF1B RASSF2 RECQL5 RELA RFFL RGS6 RHOG RIC1 RPS6KA1 RREB1 S100A16 SAE1 SAMSN1 SARAF SCARB1 SEC14L1 SEPTIN9 SERBP1 SERTAD2 SGK1 SH2D3A SHC2 SIRPA SLA SLAMF1 SLC38A1 SLC43A2 SLC6A6 SLC9A8 SMARCE1 SMC3 SMG9 SMNDC1 SNX11 SNX8 SOS1 SP100 SRGAP2 SSTR3 SYNJ2 SYPL1 SYVN1 TACC1 TAGAP TBC1D3B TCF4 TCF7 TCFL5 TIGIT TLCD1 TLE3 TLL2 TMCC2 TMEM131L TMEM63C TNFAIP3 TNFSF4 TNIP1 TOP1 TPTE TRAF1 TSPAN33 TYK2 UBALD2 UCP2 UNC119 UPK3A VAMP7 VMP1 VOPP1 WDFY4 WNT3 XXYLT1 XYLT1 YPEL5 ZBTB10 ZBTB17 ZCCHC7 ZNF280B ZNF385C ZNF608 ZNF716 ZNF774

Column: mmc3.xlsx-CUT_Tag_CpG_HealthyBcells-SYMBOL
Genes (301): ABTB2 ACO2 ADA ADAM12 ADAM8 ADAR ADORA2A ADRA2C AGPAT3 AHNAK AK3 AKT2 ALDH16A1 ANG ANK3 ANKDD1A ANKRD33B ANP32A ANXA6 AP2A1 ARHGAP24 ARHGAP25 ARRDC2 BACH1 BACH2 BASP1 BATF BCL11A BCL2 BCL2A1 BCL2L1 BIRC3 BLK BMF BMP2K BPTF BTBD19 CBFA2T3 CBLC CBX3 CCDC28B CCL22 CCL3 CCR7 CD40LG CD80 CD83 CDC123 CDYL2 CFLAR CHCHD6 CHMP4B CIC CIPC CLEC16A CLEC17A CLIC4 CMTM7 CNOT1 COL9A3 COQ8B CREM CSF2 CWH43 CX3CL1 CXCR4 CXCR5 CYB5R3 CYBC1 CYTH1 DCAF8 DCC DDX6 DEFB115 DENND4A DNAJB1 DNAJB12 DNAJC5B DOCK10 DTNB DUS2 DUSP2 DUSP22 DUX4 EBI3 ECE1 EGLN2 EHD1 ELF4 ELL ELOA EMB ENPP5 EPHA4 FAM227A FAM81A FASLG FCHO1 FCRL1 FCRL3 FCRL4 FEZ1 FGD2 FLVCR2 FMNL1 FOXO3 FOXP1 FRG2B FYTTD1 GALNT2 GALNT6 GPI GPR132 GRHPR GSTA4 GTPBP1 HBP1 HCK HIVEP2 HIVEP3 HMBOX1 HNF1B HSPA1B IER5 IFNGR2 IL17REL IL27 IL2RA IL4R IL7 INPP5D IRF5 ITGAE JADE2 KAT6B KCNH8 KCP KDM2B KLF10 LCP1 LENG9 LGALS3 LOC102723475 LOC102724877 LOC105378947 LPCAT1 LPP LRRC27 LRRC32 LTBP4 LYN MACF1 MAML2 MAP3K1 MAPK1 MATK MDFIC MESP2 MIA MOB3A MRPS18A MRTFA MS4A1 MS4A7 MSH6 MSL3 MTM1 MTMR3 MUC3A MUC6 NCF2 NCK2 NCOA3 NDE1 NEK6 NEK8 NFAT5 NFKB2 NIBAN3 NKIRAS1 NSMCE1 OSBPL8 PAPOLG PARP15 PBX1 PDE10A PDHX PEX26 PIGV PIK3C2B PIKFYVE PIM1 PIP5K1B PKDCC PLAC8 PLCG2 PLEK PLEKHG1 POLD4 POU2F2 PPP1R9B PPP4R4 PRG2 PRKCH PROS1 PSD3 PTGIR PTGIS PTMA QTMAN RAB21 RAB29 RAB30 RAB5B RAB8A RAC2 RAD51B RAPGEF1 RASGEF1B RASSF2 RECQL5 RELA RFFL RGS6 RHOG RIC1 RPS6KA1 RREB1 S100A16 SAE1 SAMSN1 SARAF SCARB1 SEC14L1 SEPTIN9 SERBP1 SERTAD2 SGK1 SH2D3A SHC2 SIRPA SLA SLAMF1 SLC38A1 SLC43A2 SLC6A6 SLC9A8 SMARCE1 SMC3 SMG9 SMNDC1 SNX11 SNX8 SOS1 SP100 SRGAP2 SSTR3 SYNJ2 SYPL1 SYVN1 TACC1 TAGAP TBC1D3B TCF4 TCF7 TCFL5 TIGIT TLCD1 TLE3 TLL2 TMCC2 TMEM131L TMEM63C TNFAIP3 TNFSF4 TNIP1 TOP1 TPTE TRAF1 TSPAN33 TYK2 UBALD2 UCP2 UNC119 UPK3A VAMP7 VMP1 VOPP1 WDFY4 WNT3 XXYLT1 XYLT1 YPEL5 ZBTB10 ZBTB17 ZCCHC7 ZNF280B ZNF385C ZNF608 ZNF716 ZNF774

Column: mmc4.xlsx-Sheet_1-ENSEMBL
Genes (297): ABCA6 ABTB2 ACSL3 ADAM12 ADAM19 ADAP2 ADO ADORA2A AGK AGO2 AKT2 ALDH3A1 ALDH5A1 AMN1 AMPD3 ANKRD33B ANXA4 AP1S3 APOLTP ARHGAP24 ARHGAP25 ARL5A ATF7IP B3GNT7 BABAM1 BACH1 BACH2 BASP1 BATF BCAR3 BCL11A BCL2 BIRC3 BMF CA5A CAMK2B CARS2 CBX3 CBX5 CCDC69 CCL3 CCND3 CD247 CD40LG CD55 CD69 CD80 CD82 CD83 CDC42EP3 CDK16 CHTOP CLMB CNTNAP2 COA1 COL9A3 CPD CREB3 CRYL1 CSK CST7 CUX1 CXCR5 DAG1 DDX6 DENND4A DIPK1A DTNB DTX1 DUSP10 DUSP22 ECE1 ECRG4 EGLN2 EHD1 ELOA EMP3 ENO4 ENPP6 EPS15L1 ESR1 ETV6 FASLG FBXO10 FCHO1 FCRL3 FCRL4 FEZ1 FNBP1 FOXP1 GALNT6 GNG2 GPBP1 GPR132 GRB2 GRHPR GRK5 GSTA4 GTPBP1 HACL1 HDAC7 HIVEP3 HLA-DRB1 HMBOX1 HNF1B ICAM2 IFNGR2 IKBIP IL10RA IL17REL IQSEC1 ITGAE ITSN1 JAK1 KANSL1L KASH5 KBTBD7 KCNN3 KCNN4 KCNQ4 KDM3A KMT2E LDLRAD4 LENG9 LILRB1 LMNA LONRF1 LOXL2 LPP LY75 LYN MAFA MAML2 MAP3K14 MAPK1 MAPKAPK2 MCM5 MCTP2 MDFIC MDGA1 MESP2 METTL21A MMP7 MRPS18A MS4A7 MSL3 MTMR3 MYO1E NASP NCF2 NCOR2 NDE1 NEDD9 NEK6 NFAT5 NFKB2 NFKBIE NINJ2 NKIRAS1 NOC3L NOLC1 NUB1 PAPOLG PARP15 PDSS1 PEA15 PIGV PIK3C2B PIM1 PIM2 PIP5K1B PKM PLAAT2 PLAC8 PLEC PLEK PLEKHG1 PLXNA1 PLXNC1 PMAIP1 PNOC POLA2 POU2F2 POU5F1 PPP1R15B PPP1R16B PRDM2 PRG2 PRKAG2 PRKCB PRR11 PTGIS PTPRJ QPCT QTMAN RAB30 RAB8A RABEP2 RAC2 RAD51B RAPGEF1 RASGEF1B RASSF2 RFFL RFX5 RHEX RHOG RIC1 RMDN1 RNF31 ROR1 RPGRIP1 S100A16 SAMSN1 SEC14L1 SEMA4A SEPTIN9 SF1 SH2D3A SH2D3C SINHCAF SIPA1L3 SKIL SLA SLC16A11 SLC23A2 SLC9A8 SMARCE1 SMG9 SMNDC1 SNX25 SNX8 SOCS3 SOS1 SP1 SREBF1 SRSF7 SSPN SSTR3 STAT3 SWT1 SYPL1 SYTL3 SYVN1 TAF15 TCF4 TCF7 TCTN1 TESK2 TGIF1 THG1L TIGIT TIPIN TLCD1 TLE3 TLE4 TLR9 TMEM123 TMEM131L TMEM163 TMEM184B TMIGD3 TMPRSS6 TNFAIP3 TNFAIP8 TNFRSF8 TNFSF4 TNIP1 TNIP2 TRAF1 TRAF3IP2 TRAK1 TRANK1 TSPAN33 TVP23A UBE2G1 UCP2 UQCRC2 VASP VAV1 VOPP1 WARS1 WDFY4 WEE1 WNK1 WNT5B WSB2 XYLT1 ZBTB17 ZC3H12A ZC3H12D ZCCHC8 ZNF280B ZNF564 ZNF737 ZNF763 ZNRF2

Column: mmc4.xlsx-Sheet_1-SYMBOL
Genes (296): ABCA6 ABTB2 ACSL3 ADAM12 ADAM19 ADAP2 ADO ADORA2A AGK AGO2 AKT2 ALDH3A1 ALDH5A1 AMN1 AMPD3 ANKRD33B ANXA4 AP1S3 ARHGAP24 ARHGAP25 ARL5A ATF7IP B3GNT7 BABAM1 BACH1 BACH2 BASP1 BATF BCAR3 BCL11A BCL2 BIRC3 BMF CA5A CAMK2B CARS2 CBX3 CBX5 CCDC69 CCL3 CCND3 CD247 CD40LG CD55 CD69 CD80 CD82 CD83 CDC42EP3 CDK16 CHTOP CLMB CNTNAP2 COA1 COL9A3 CPD CREB3 CRYL1 CSK CST7 CUX1 CXCR5 DAG1 DDX6 DENND4A DIPK1A DTNB DTX1 DUSP10 DUSP22 ECE1 ECRG4 EGLN2 EHD1 ELOA EMP3 ENO4 ENPP6 EPS15L1 ESR1 ETV6 FASLG FBXO10 FCHO1 FCRL3 FCRL4 FEZ1 FNBP1 FOXP1 GALNT6 GNG2 GPBP1 GPR132 GRB2 GRHPR GRK5 GSTA4 GTPBP1 HACL1 HDAC7 HIVEP3 HLA-DRB1 HMBOX1 HNF1B ICAM2 IFNGR2 IKBIP IL10RA IL17REL IQSEC1 ITGAE ITSN1 JAK1 KANSL1L KASH5 KBTBD7 KCNN3 KCNN4 KCNQ4 KDM3A KMT2E LDLRAD4 LENG9 LILRB1 LMNA LONRF1 LOXL2 LPP LY75 LYN MAFA MAML2 MAP3K14 MAPK1 MAPKAPK2 MCM5 MCTP2 MDFIC MDGA1 MESP2 METTL21A MMP7 MRPS18A MS4A7 MSL3 MTMR3 MYO1E NASP NCF2 NCOR2 NDE1 NEDD9 NEK6 NFAT5 NFKB2 NFKBIE NINJ2 NKIRAS1 NOC3L NOLC1 NUB1 PAPOLG PARP15 PDSS1 PEA15 PIGV PIK3C2B PIM1 PIM2 PIP5K1B PKM PLAAT2 PLAC8 PLEC PLEK PLEKHG1 PLXNA1 PLXNC1 PMAIP1 PNOC POLA2 POU2F2 POU5F1 PPP1R15B PPP1R16B PRDM2 PRG2 PRKAG2 PRKCB PRR11 PTGIS PTPRJ QPCT QTMAN RAB30 RAB8A RABEP2 RAC2 RAD51B RAPGEF1 RASGEF1B RASSF2 RFFL RFX5 RHEX RHOG RIC1 RMDN1 RNF31 ROR1 RPGRIP1 S100A16 SAMSN1 SEC14L1 SEMA4A SEPTIN9 SF1 SH2D3A SH2D3C SINHCAF SIPA1L3 SKIL SLA SLC16A11 SLC23A2 SLC9A8 SMARCE1 SMG9 SMNDC1 SNX25 SNX8 SOCS3 SOS1 SP1 SREBF1 SRSF7 SSPN SSTR3 STAT3 SWT1 SYPL1 SYTL3 SYVN1 TAF15 TCF4 TCF7 TCTN1 TESK2 TGIF1 THG1L TIGIT TIPIN TLCD1 TLE3 TLE4 TLR9 TMEM123 TMEM131L TMEM163 TMEM184B TMIGD3 TMPRSS6 TNFAIP3 TNFAIP8 TNFRSF8 TNFSF4 TNIP1 TNIP2 TRAF1 TRAF3IP2 TRAK1 TRANK1 TSPAN33 TVP23A UBE2G1 UCP2 UQCRC2 VASP VAV1 VOPP1 WARS1 WDFY4 WEE1 WNK1 WNT5B WSB2 XYLT1 ZBTB17 ZC3H12A ZC3H12D ZCCHC8 ZNF280B ZNF564 ZNF737 ZNF763 ZNRF2

Column: mmc6.xlsx-Shared_654-SYMBOL
Genes (533): ABCA6 ABHD3 ABI1 ABTB2 ADAM12 ADAM19 ADAP2 ADK ADO ADORA2A AGK AGO2 AHDC1 AIM2 AKAP13 AKAP8L AKT2 ALDH16A1 ALDH3A1 ALDH5A1 AMN1 AMPD3 AMZ2 ANKHD1 ANKRD33B ANXA4 AP1S2 AP1S3 AP3D1 ARHGAP24 ARHGAP25 ARL5A ARPC5 ATF7IP ATP11A ATP2B1 ATP8A1 B3GNT7 BABAM1 BACH1 BACH2 BANP BASP1 BATF BCAR3 BCL11A BCL2 BICD2 BICDL1 BIRC2 BIRC3 BMF BPGM BPHL BRD2 C1GALT1 CA5A CAB39 CAB39L CACNA1D CAMK2B CAP1 CARD19 CARM1 CAT CBLC CBX3 CBX5 CCDC138 CCDC32 CCDC69 CCDC9 CCL3 CCND3 CCNE1 CCNYL1 CCSER2 CD247 CD40LG CD55 CD69 CD80 CD82 CD83 CDC42EP3 CDK4 CDV3 CEMIP2 CEP120 CFAP97 CHRAC1 CHTOP CKS1B CLIC4 CLMB CLSPN CNOT1 COA1 COL9A3 COP1 CORO1C CPD CREB3 CRYL1 CSK CSNK1A1 CSNK1G3 CST7 CUL3 CUX1 CXCR5 CYB5A CYP2R1 DAB2IP DAG1 DAPP1 DCAF8 DDIT4 DDX6 DENND4A DERL3 DESI2 DHTKD1 DIPK1A DIPK2A DIXDC1 DKKL1 DLG4 DNM1L DNM2 DOP1B DTNB DTX1 DUSP10 DUSP22 DYRK1A DZANK1 E2F3 ECE1 ECRG4 EEF1A1 EEIG1 EFHC1 EGLN2 EIF1AX ELOA EMP3 ENO4 ENPP6 EPB41L5 EPC2 EPS15L1 ERAP1 ERCC1 ERCC4 ESR1 ETV5 ETV6 FAM193A FASLG FBRS FBXL17 FBXO10 FCHO1 FCHSD2 FCRL3 FCRL4 FEZ1 FGD2 FNBP1 FNDC11 FOXP1 FRYL FUT8 FYTTD1 GALNT6 GANC GARNL3 GNG2 GNPTAB GPAT4 GPBP1 GPBP1L1 GPR132 GPT2 GPX4 GRB2 GRHPR GRK5 GRK6 GSTA4 GSTZ1 GTPBP1 HACL1 HBP1 HDAC1 HDAC7 HDIP1 HDLBP HIVEP3 HLA-DRB1 HLA-DRB5 HMBOX1 HMGB1 HNF1B HNRNPUL1 HSD17B4 HSPA1B HSPA8 HYCC1 ICAM2 ICOS IFFO2 IFNAR1 IFNGR2 IKBIP IKZF1 IL10RA IL17REL IL4R ING5 INPP5F INTS3 INTS9 IQGAP1 IQSEC1 ITGAE IZUMO4 JADE2 JAK1 KANSL1 KANSL1L KASH5 KBTBD7 KCNN3 KCNN4 KCNQ4 KDM3A KDM4B KDM8 KLF9 KMT2E KMT5A LCP2 LDLRAD4 LENG9 LILRB1 LMNA LONRF1 LOXL2 LPP LRFN3 LRRC31 LRRK1 LSS LTBP4 LY75 LYN LYST MAFA MALT1 MAML2 MAN2A1 MAP3K9 MAPK1 MAPKAPK2 MCM5 MCTP2 MDFIC MDGA1 ME2 MED13L MED15 MESP2 METTL21A MEX3C MGAT1 MMP7 MPHOSPH9 MRPS18A MRPS27 MRTFA MS4A7 MSL3 MTHFD2 MTMR12 MTMR3 MYH9 MYO1E MYO9B NAA80 NABP1 NAMPT NAPA NASP NCF2 NCOR2 NDE1 NDRG1 NEDD9 NEK6 NEK8 NEMP1 NFAT5 NFKB2 NFKBIE NINJ2 NOC3L NOLC1 NOSIP NPAT NTPCR NUB1 NUBP1 ORAI2 P4HA1 PABPC1 PANK2 PAPOLG PARN PARP15 PCGF5 PDCL3 PDSS1 PEA15 PHF19 PI4KB PIGV PIK3C2B PIM2 PIP5K1B PIPOX PKM PLAAT2 PLAC8 PLEC PLEK PLEKHG1 PLXNA1 PLXNC1 PMAIP1 PMS1 PNOC POLA2 POLM POLR3B POU2F2 POU5F1 PPP1R15B PPP1R16B PPP2R2D PPP2R5A PPP2R5C PPP3CA PPTC7 PRDM2 PRG2 PRKAG2 PRKCB PRKCH PRRC2A PRXL2B PTBP3 PTGIS PTPN1 PTPN12 PTPRJ PUDP PUM2 QPCT QTMAN RAB28 RAB30 RABEP2 RAC2 RAD51B RAPGEF1 RARA RASGEF1B RASSF2 RBM17 RBM19 RBM4B RBM6 RBX1 RFFL RFX1 RFX5 RHEX RHOG RIC1 RIN2 RMDN1 ROR1 RPGRIP1 RPRD2 RSU1 S100A16 SACS SAMSN1 SAMTOR SCAF11 SCAMP4 SCARB1 SDCCAG8 SEMA4A SEPTIN9 SERTAD3 SESN1 SETD9 SH2B3 SH2D3A SHF SINHCAF SIPA1L3 SIRAL2 SKA1 SKI SKIL SLA SLC16A11 SLC23A2 SLC2A1 SLC30A1 SLC39A10 SLC60A2 SLC9A8 SMARCE1 SMG9 SMNDC1 SNTG1 SNX25 SNX8 SOCS3 SOS1 SPAST SPOP SREBF1 SRSF7 SSPN SSTR3 STK40 STRBP STX12 SYNDIG1L SYPL1 SYTL3 SYVN1 TAF15 TASOR TBC1D8 TCF3 TCF4 TCF7 TCTN1 TEC TESK2 TFAM TGIF1 THG1L THRAP3 TIGIT TIPIN TLCD1 TLE3 TLE4 TLR9 TMEM123 TMEM131L TMEM163 TMEM167A TMEM184B TMEM201 TMEM63C TMIGD3 TMPRSS6 TNFAIP3 TNFAIP8 TNFRSF8 TNFSF4 TNIP1 TNIP2 TOP1 TRAF1 TRAF3IP2 TRAK1 TRANK1 TRIM24 TRIM34 TRIM8 TSNARE1 TSPAN3 TSPAN33 TUBA1A TVP23A UBE2G1 UCP2 UFM1 UQCRC2 VASP VDAC2 VOPP1 VPS26C VPS37C WARS1 WASF2 WDFY4 WDR81 WEE1 WNK1 WNT5B WSB2 XPO7 XYLT1 ZBTB17 ZBTB20 ZC3H12A ZC3H12D ZCCHC8 ZFC3H1 ZFP1 ZFPM1 ZNF250 ZNF280B ZNF564 ZNF589 ZNF639 ZNF737 ZNF763 ZNF784 ZNF786 ZNF787 ZNRF2

Column: mmc8.xlsx-ChIP_DBA-ENSEMBL
Genes (365): ABCA6 ABCC1 ABCC4 ACOXL ACSL3 ADA ADA2 ADAM8 ADTRP AHNAK ALOX5 ANKRD33B AOC1 AP1S3 ARFGEF2 ARHGAP15 ARHGAP24 ARHGAP25 ARID1B ARID5B ARRDC2 ASB2 ATF7IP ATG4C ATP6V1E1 BANK1 BASP1 BATF BCAR3 BCAT1 BCL2 BCL2A1 BCL2L11 BCL2L14 BCL9L BICRAL BIRC3 BMF BTBD19 BTG2 BTG4 BTLA CA5A CACNA1D CAMTA2 CASZ1 CBX8 CCDC28B CCDC88C CCM2 CCND3 CCR7 CD37 CD40LG CD44 CD58 CD69 CD7 CD79A CD80 CD82 CD83 CD86 CDC123 CDK16 CFAP97 CFLAR CHST10 CLEC16A CLEC17A CMTM7 COA7 CPA5 CPD CTLA4 CTSH CXCR4 CYRIB DCLK2 DDX6 DHTKD1 DNASE1L3 DOCK10 DPYSL2 DRAM2 DSCAML1 DTNB DTX1 DUS2 DUSP2 DUSP22 DUSP4 EBF1 EHD1 ELF4 ENO3 ENPP6 EPS15 EPS15L1 ERP44 ESR1 ETV6 EVI2B FBXO10 FCER2 FCGBP FCHO1 FCRL4 FGL2 FIGNL1 FILIP1L FNBP1 FOXP1 GCLC GCNT2 GGA1 GMDS GNG7 GPD2 GRHPR GRSF1 GSAP GTF2I GTSF1L HIVEP2 HIVEP3 HMBOX1 HMCES HNF1B HSD17B4 HSPA1B HSPA4 HVCN1 IER5 IFNAR2 IGF2BP3 IGF2R IGLL5 IL10 IL10RA IL10RB IL17REL IL21R IL2RA IL4R IL7 INPP5F IPCEF1 IQSEC1 IRAG2 IRF5 ITGAE ITSN2 JADE2 JAK1 KAT6B KBTBD8 KCMF1 KCNC4 KCNN4 KDM2B KHDRBS1 KRAS KYNU LAMP3 LASP1 LEF1 LENG9 LFNG LOC124906010 LPP LRIG1 LRRN3 LY75 LYN LYST MAML2 MAP1LC3B2 MAP2K3 MAP3K1 MAP3K5 MAPKAPK2 MARCHF1 MAX MCM3 MDFIC MED13L MEF2C METTL16 MFSD2A MIA MIPEP MKNK2 MNMIP1 MPEG1 MR1 MS4A7 MSI2 MTMR3 MTSS1 MYO1E NABP1 NCK2 NCOR2 NEDD4L NEDD9 NEK6 NFATC2 NFE2L3 NFKB1 NFKBIA NKX1-2 NSMCE1 OAS2 ORAI2 OSBPL10 OTUD5 OTUD7B PAPOLG PARP14 PASK PDE4A PDE8A PDHX PDS5A PEA15 PHF12 PIGX PIK3C2B PIM1 PKM PLA2G4E PLAC8 PLD4 PLEK PLEKHG1 PLXNC1 PMAIP1 POPDC2 POU2F2 POU5F1 PPCDC PPP1R16B PPP1R9B PRKAG2 PRKAR1A PTPN12 PUS10 QTMAN RAB21 RAB30 RAB3GAP2 RAB8A RABEP2 RAD51B RAPGEF1 RASGRF1 RBM20 REL RFTN1 RHEX RHOH RIN2 RIN3 RIPOR2 RNF19B RNF34 RPS6KA1 RPS6KA5 RRAS2 S100A16 SAXO6 SDE2 SEC61B SEPTIN9 SH2B3 SH2D3C SH3PXD2A SH3TC1 SINHCAF SKIL SLA SLC23A2 SLC24A4 SLC25A19 SLC2A13 SLC38A1 SLC6A16 SLC7A6 SLC7A7 SLC9A8 SMARCE1 SMC6 SMG6 SMG9 SMNDC1 SNX11 SNX25 SNX9 SORL1 SOS1 SPIB SPN SPON1 STAMBPL1 SYNE3 SYT17 SYVN1 TAGAP TBCD TCF4 TCF7 TESPA1 TFEB TFRC TGIF1 TLCD1 TLE3 TMEM131 TMEM64 TMIGD3 TMPRSS6 TNFAIP3 TNFAIP8 TNFRSF1B TNFRSF8 TNFSF18 TNFSF4 TNIP1 TRAF1 TRAF3IP2 TRIM31 TSC22D3 TXLNB UBALD2 UBASH3B UBE2G1 UBL3 UBTD2 UCP1 UCP2 USP6NL UST UTS2B VAV1 VAV3 VIM WDR33 WNT4 WSB2 WWC3 XXYLT1 ZBTB17 ZC3H12A ZC3H12D ZC3H7A ZDHHC19 ZFAND3 ZFP36L2 ZFPM1 ZNF275 ZNF292 ZNF428 ZNF532 ZNRF2

Column: mmc8.xlsx-ChIP_DBA-SYMBOL
Genes (364): ABCA6 ABCC1 ABCC4 ACOXL ACSL3 ADA ADA2 ADAM8 ADTRP AHNAK ALOX5 ANKRD33B AOC1 AP1S3 ARFGEF2 ARHGAP15 ARHGAP24 ARHGAP25 ARID1B ARID5B ARRDC2 ASB2 ATF7IP ATG4C ATP6V1E1 BANK1 BASP1 BATF BCAR3 BCAT1 BCL2 BCL2A1 BCL2L11 BCL2L14 BCL9L BICRAL BIRC3 BMF BTBD19 BTG2 BTG4 BTLA CA5A CACNA1D CAMTA2 CASZ1 CBX8 CCDC28B CCDC88C CCM2 CCND3 CCR7 CD37 CD40LG CD44 CD58 CD69 CD7 CD79A CD80 CD82 CD83 CD86 CDC123 CDK16 CFAP97 CFLAR CHST10 CLEC16A CLEC17A CMTM7 COA7 CPA5 CPD CTLA4 CTSH CXCR4 CYRIB DCLK2 DDX6 DHTKD1 DNASE1L3 DOCK10 DPYSL2 DRAM2 DSCAML1 DTNB DTX1 DUS2 DUSP2 DUSP22 DUSP4 EBF1 EHD1 ELF4 ENO3 ENPP6 EPS15 EPS15L1 ERP44 ESR1 ETV6 EVI2B FBXO10 FCER2 FCGBP FCHO1 FCRL4 FGL2 FIGNL1 FILIP1L FNBP1 FOXP1 GCLC GCNT2 GGA1 GMDS GNG7 GPD2 GRHPR GRSF1 GSAP GTF2I GTSF1L HIVEP2 HIVEP3 HMBOX1 HMCES HNF1B HSD17B4 HSPA1B HSPA4 HVCN1 IER5 IFNAR2 IGF2BP3 IGF2R IGLL5 IL10 IL10RA IL10RB IL17REL IL21R IL2RA IL4R IL7 INPP5F IPCEF1 IQSEC1 IRAG2 IRF5 ITGAE ITSN2 JADE2 JAK1 KAT6B KBTBD8 KCMF1 KCNC4 KCNN4 KDM2B KHDRBS1 KRAS KYNU LAMP3 LASP1 LEF1 LENG9 LFNG LPP LRIG1 LRRN3 LY75 LYN LYST MAML2 MAP1LC3B2 MAP2K3 MAP3K1 MAP3K5 MAPKAPK2 MARCHF1 MAX MCM3 MDFIC MED13L MEF2C METTL16 MFSD2A MIA MIPEP MKNK2 MNMIP1 MPEG1 MR1 MS4A7 MSI2 MTMR3 MTSS1 MYO1E NABP1 NCK2 NCOR2 NEDD4L NEDD9 NEK6 NFATC2 NFE2L3 NFKB1 NFKBIA NKX1-2 NSMCE1 OAS2 ORAI2 OSBPL10 OTUD5 OTUD7B PAPOLG PARP14 PASK PDE4A PDE8A PDHX PDS5A PEA15 PHF12 PIGX PIK3C2B PIM1 PKM PLA2G4E PLAC8 PLD4 PLEK PLEKHG1 PLXNC1 PMAIP1 POPDC2 POU2F2 POU5F1 PPCDC PPP1R16B PPP1R9B PRKAG2 PRKAR1A PTPN12 PUS10 QTMAN RAB21 RAB30 RAB3GAP2 RAB8A RABEP2 RAD51B RAPGEF1 RASGRF1 RBM20 REL RFTN1 RHEX RHOH RIN2 RIN3 RIPOR2 RNF19B RNF34 RPS6KA1 RPS6KA5 RRAS2 S100A16 SAXO6 SDE2 SEC61B SEPTIN9 SH2B3 SH2D3C SH3PXD2A SH3TC1 SINHCAF SKIL SLA SLC23A2 SLC24A4 SLC25A19 SLC2A13 SLC38A1 SLC6A16 SLC7A6 SLC7A7 SLC9A8 SMARCE1 SMC6 SMG6 SMG9 SMNDC1 SNX11 SNX25 SNX9 SORL1 SOS1 SPIB SPN SPON1 STAMBPL1 SYNE3 SYT17 SYVN1 TAGAP TBCD TCF4 TCF7 TESPA1 TFEB TFRC TGIF1 TLCD1 TLE3 TMEM131 TMEM64 TMIGD3 TMPRSS6 TNFAIP3 TNFAIP8 TNFRSF1B TNFRSF8 TNFSF18 TNFSF4 TNIP1 TRAF1 TRAF3IP2 TRIM31 TSC22D3 TXLNB UBALD2 UBASH3B UBE2G1 UBL3 UBTD2 UCP1 UCP2 USP6NL UST UTS2B VAV1 VAV3 VIM WDR33 WNT4 WSB2 WWC3 XXYLT1 ZBTB17 ZC3H12A ZC3H12D ZC3H7A ZDHHC19 ZFAND3 ZFP36L2 ZFPM1 ZNF275 ZNF292 ZNF428 ZNF532 ZNRF2

Column: mmc8.xlsx-CUT_Tag_DBA_patients-ENSEMBL; mmc8.xlsx-CUT_Tag_DBA_patients-SYMBOL
Genes (64): ABTB2 ADORA2A AKT2 ARHGAP24 ARHGAP25 B3GNT7 BASP1 BATF BCAR3 BMF CD40LG COL5A1 CXCR5 DENND4A DUSP22 EGLN2 EPS15L1 FAM117A FCHO1 FGD2 FOXP1 GALNT6 GSTA4 HIVEP3 HMBOX1 HNRNPC IFNGR2 IL17REL KAT6B LENG9 LILRB1 LPP MAPK1 MAPKAPK2 MED13L MTMR3 NCF2 NCOR2 NFKB2 PAPOLG PIM2 POU2F2 POU5F1 PRG2 PRRC2A RAB8A RAC2 RFFL S100A16 SEPTIN9 SF1 SLC9A8 SMARCE1 SMG9 SOCS3 SOS1 TCF4 TCF7 TLCD1 TMEM131L TNFSF4 TNIP1 UBALD2 ZNF280B

Column: mmc8.xlsx-CUT_Tag_DBA_HealthyBcells-ENSEMBL; mmc8.xlsx-CUT_Tag_DBA_HealthyBcells-SYMBOL
Genes (32): ARHGAP24 ARHGAP25 BACH1 BATF BIRC3 BMF BTBD19 DENND4A ECE1 EGLN2 FCRL3 FOXP1 GRHPR HIVEP3 IL7 INPP5D LENG9 LYN MIA NEK8 NFKB2 PIK3C2B PIM1 PLAC8 SLC43A2 SYVN1 TCF7 TCFL5 TIGIT TMEM131L TNFSF4 VOPP1

Column: mmc9.xlsx-Foglio1-gene_symbol
Genes (33): ARHGAP24 ARHGAP25 BASP1 BATF BCAR3 BMF CD40LG EPS15L1 FCHO1 FOXP1 HIVEP3 HMBOX1 IL17REL LENG9 LPP MAPKAPK2 MTMR3 NCOR2 PAPOLG POU2F2 POU5F1 RAB8A S100A16 SEPTIN9 SLC9A8 SMARCE1 SMG9 SOS1 TCF4 TCF7 TLCD1 TNFSF4 TNIP1

Column: mmc11.xlsx-HealthyBcells_consensus-motif_alt_id
Genes (20): EBF1 EBF3 ETV6 NFKB1 NFKB2 POU2F2 REL RELA RELB REST SP9 TFAP2B TFAP2C TFDP1 VEZF1 ZBTB41 ZNF320 ZNF423 ZNF682 ZNF831

Column: mmc11.xlsx-Patients_consensus-motif_alt_id
Genes (32): KLF10 KLF11 KLF12 KLF13 KLF14 KLF15 KLF16 KLF2 KLF3 KLF5 KLF6 KLF8 KLF9 NFKB2 NFYA NFYB NFYC PAX5 PBX1 SP1 SP2 SP3 SP4 SP8 SP9 ZBTB41 ZKSCAN3 ZNF682 ZNF740 ZNF827 ZNF836 ZXDB

Column: mmc11.xlsx-Validated_peaks_ChIP_CUT_Tag-motif_alt_id
Genes (20): MZF1 NFKB1 NFKB2 NHLH2 POU1F1 POU2F1 POU2F2 POU2F3 POU3F1 POU3F2 POU3F3 POU3F4 POU5F1 POU5F1B REL RELA RELB ZNF320 ZNF816 ZNF831
